Paper: PMC4172843
Gene lists read by software from the paper's tables and supplementary files (Rummagene). Names were converted to human gene symbols, whatever the organism studied; row order is not kept.

Column: 12974_2014_Article_163.nxml--Unnamed_0
Caption: up-regulated by MC58 or MC58siaD−, respectively, when compared to α14 are listed in Table **2**  Genes significantly more strongly regulated by the capsule-deficient mutant strain MC58siaD − compared with MC58 and the carrier isolate α14 as well as genes identified to be significantly more strongly regulated comparing expression levels of cells infected with MC58 and the carrier isolate α14 with FC ≥1.5 FC ≤0.67 and a corresponding P value ≤0.001CXCL2CCL20CXCL3NFKBIZIL8PTGS2ICAM1TNFAIP3NFKBIATNFLTBCXCL6PLAUZC3H12AG0S2SLC6A14TNFAIP2IRF1C8orf4ITPKCBIRC3RND1IL23AEREGSDC4---
Genes (22): ADM CD14 CXCL3 CXCL8 GAPDH IL6 LY96 NFKBIZ NOD1 NOD2 TLR1 TLR10 TLR2 TLR3 TLR4 TLR5 TLR6 TLR7 TLR8 TLR9 TNF ZC3H12A

Column: 12974_2014_Article_163.nxml--Unnamed_2
Genes (25): BIRC3 CCL20 CXCL2 CXCL3 CXCL6 CXCL8 EREG G0S2 ICAM1 IL23A IRF1 ITPKC LTB NFKBIA NFKBIZ PLAU PTGS2 RND1 SDC4 SLC6A14 TCIM TNF TNFAIP2 TNFAIP3 ZC3H12A
